Paper: PMC5937672
Source: Rummagene, which extracts columns of genes from supplementary tables. Genes are given as human symbols even where the study used another organism, and not in the table's order.

Column: mv-v24-326.nxml--Reference
Caption: Molecular results for the patients with CRD are summarized in **Table 2**  Variants identified in CRD patients together with the analyses performedPRPH2GUCA1APROM1CNGB3ATF6ABCA4RPGR -ORF15
Genes (6): ABCA4, ATF6, CNGB3, GUCA1A, PROM1, PRPH2
